Gene lists read by software from the paper's tables and supplementary files (Rummagene). Names were converted to human gene symbols, whatever the organism studied; row order is not kept.

Genes (2387): TAFA5 HSPB1 ITPKA PTMS DNAJA4 ACAN TMEM190 ATP8A2 CBFA2T2 KIT SLC7A14 FSCN2 COL22A1 GSAP ZNF554 NPNT PKIA KCNAB1 CCDC24 ANTKMT GPR176 SMIM24 EHMT1 ALDH2 TENT5A TMSB15A ENPEP PEG10 ADM2 NAA35 CAPN12 ADPRH CTNNA3 ALAD AQP5 TSPAN12 ADARB2 KCNC4 SH3BP1 HBQ1 TMC6 LSR KIF5A LYG2 ARHGAP8 TMEM62 BMP4 AMN GAP43 SERINC2 TMEM53 TRO SERPINA6 ASS1 COL21A1 SPINK2 SGIP1 ARRDC2 RGS6 ALKAL1 ESPN ZNF883 FOXN4 ZDHHC22 MXRA8 ZNF365 TOR1A TTC23 LAMB3 ABRACL AFAP1L1 DTNA DDR1 RTN4RL2 LGALS4 SRSF12 ZNF880 GPR107 PCDHB2 ADGRG2 TLL2 MAP3K21 ADTRP AIF1L TMTC3 NTRK2 COL9A3 TMEM64 RAB3A IFIH1 DUSP4 SAT2 TLDC2 FSTL4 ERMN P2RY1 SH2D3C IQCH TAS1R3 RASGRP1 ADAM12 ZNF471 AGPAT2 ADGRF3 LMO1 PIK3IP1 H2AC25 GPC2 CHST2 TRANK1 DNAJB5 KCNK3 CADM2 ARL2 PDZD2 B4GALNT4 RNASEL ASXL3 AHNAK2 LAMP3 ST8SIA2 KCNH1 RXFP3 EYA4 GRAMD2A PDE5A ARL10 KCNC3 CPT1C WFS1 RIMS1 PCDH12 DOCK4 FFAR2 RALGDS DIXDC1 CES5A AHRR SHC2 SOX6 PEAR1 GSDME TPH2 PCDHGB2 THY1 ADCY1 RANBP6 CNR1 LHFPL6 RAB33A NPFFR2 LARGE2 RLN2 RAB31 ITGB5 AFF2 ENTPD2 HBEGF CCNA1 GCG ZBTB7B RAI14 STX1B TACR1 ZNF630 CA8 ITPR3 MYO7A BORA TJP3 GNAS PHF21B RHOB VWA5B1 ABHD14A-ACY1 CCKBR DOCK3 STAR NKAPL KCNT2 PRRG2 CFAP157 MSC COL5A1 PLXNA4 HDHD3 GDF6 HNMT PIP5K1B AUTS2 H2BC6 MYOM1 B3GNT3 NKX6-3 KLF5 SCN2A PACSIN1 SAT1 ZNF711 ARRDC4 FAM78A TMCC3 IFT88 B3GAT3 SEPTIN4 PRKD1 CDH12 ITGA9 CBLN2 EPB41L1 CTSZ FAM131B FZD6 VAV2 PPP1R14D ANKRD6 VGF RIPPLY2 SYDE1 LMO7 GPRC5B AQP10 DCHS1 PIMREG OPRD1 FKBP1B RAPGEF5 CRTAC1 CFAP251 CD44 CCN3 COPG2 JAM2 PLXNA2 TCF7 C6orf52 COL4A1 GPR173 PRR15L HSD3B7 ESRP2 GRK3 ZNF233 TMEM238 ASPDH ABLIM3 ZGLP1 SLC7A4 RBM47 SLC22A17 CNNM1 PTRH1 WDR5 CCDC85A NUDT10 TSHZ3 FGF10 ATXN1 THSD7A SLC30A8 CCDC68 TEX15 SELENOP DGKB CAST TFF3 ZNF600 SH3TC1 SLC38A4 ZNF699 MYOM3 CHRNA4 KDR CPNE7 AFP KIF26B CNTNAP2 CHN2 WFDC2 CERS1 CNPY1 GBA3 LRSAM1 CDHR1 C15orf62 DDX31 VWA1 UGT2B7 ACP7 CAMK1 FNDC11 SCIN HTR1D ZNF296 MSLN LGR6 ACADSB EMILIN1 KDM5D ARHGEF6 GJD2 EPHA1 STRBP C2CD2L AMBP AP1M2 SASH1 CARD9 RGS19 COMP MYB OAS3 OSBPL10 HOMER1 PCSK9 AMPH IL20RA CITED4 INKA2 LLGL2 FSD1 REEP6 TRIM3 ZNF256 NETO1 DOCK10 BCAM NCAM1 SLC1A1 ZNF506 FSTL5 ZNF438 GJC2 KCNJ16 AFAP1L2 SDK2 ALK TTF1 OLIG2 IGSF10 SLC23A1 PRKAG2 PAQR8 PPM1L CD68 NID2 CNGA4 ETS1 ROBO2 RTN4RL1 ENTPD8 ST14 TMEM200C PSMB8 TLCD3B CELA3B SPX PREX2 MYL7 ACP5 IER3 NHLRC4 B2M EML3 DCC NYAP1 GRIK1 SLC18A3 MBP ZNF528 AK5 CEP126 CDS1 CBLN1 GPR85 LCN10 MISP IRAK4 MAGEH1 SLC25A24 SLC12A7 TSPOAP1 P3H1 GCAT ANKRD30B ADAMTS1 POMC CCK PITPNC1 RASL11A ZNF431 OR2A7 SLIT3 UGT2B15 ARHGEF25 SYPL2 HS3ST1 ENAM GFRA3 HSPB8 RASGEF1A C11orf21 TP73 ZNF14 ZNF726 ZNF385B EPHB1 IAPP DPH7 LARP1B UBXN10 EYA2 DPYSL3 GOLT1A TMEM102 STXBP2 C2CD4A CCDC191 SLC32A1 GPR83 SLC19A3 ZSCAN18 ESRP1 ADAMTS20 IL13RA1 IQCK SDC3 DMD PCARE ITGA2 NCOR2 N4BP3 CFAP70 NEFM NLGN2 CDH10 MBOAT1 ANXA4 DGKI ULBP1 PGR KCNA4 FA2H ADD2 ACSF2 TBC1D4 KCNN3 BMP8B SMARCD2 RNF207 PROB1 CACNA1G DUSP22 SPINT1 ELAVL3 EEF1A2 WBP1L SLC17A9 PGM2L1 PFKFB3 ARMCX2 DMBT1 NID1 DHRS2 PTPN5 EPHB6 SULT1A1 GLDC GALNTL6 CHRNB4 FRMPD3 ABCG8 KLHL14 RALGPS1 UNC5CL ZNF91 GRM7 TSPAN1 SLC14A2 DMGDH SAMD5 PLEKHA2 CAMKV SPATS2L RASGRF1 STC1 PHOX2A WWC2 PRICKLE1 OTOP3 LRRIQ1 MYL12A SLC6A19 MMRN1 C4A SYT9 MYRIP MCC AMOTL1 SOX2 DCX RPS4Y1 CPNE2 SPSB1 ATG9B MAMDC4 NPY4R2 MCRIP1 HRH2 HSPA6 TNFSF4 KCNJ8 GPR160 CTXN1 NOTCH1 WHRN VAT1L BTN3A1 C2orf15 F11R PXDC1 SLC7A6 FAM153A STRA6 GATA6 DLL1 GXYLT2 CACNA1E PDK4 ADISSP CLDN11 WSCD2 SNCAIP GRID1 CTAGE8 CYSLTR2 ADPRHL1 PTPRD TTLL11 NRP1 WIPF3 ANKRD20A1 FGL1 HTRA1 GLE1 CEBPA IGF1R CRISPLD2 ZNF175 CRACR2A ATP8B1 PRUNE2 TNR TLCD2 LACC1 WNT9A BDNF FLNC DDIT4 ABHD6 EFHD2 EPB41L4A ACVRL1 C11orf52 EPHB4 PLP2 PCDHB1 ZDHHC12 HSD17B6 ELK3 USP53 CKAP4 DEGS2 CAMK4 GPR35 CDKL2 PELI2 TMEM130 MBNL3 PHLDA2 SLC15A2 PPM1F HPS1 NPW DHRS12 IGFBP3 LMO2 GADD45B PFKFB4 SCUBE3 LIN7A IGFBP4 ZNF254 SETBP1 MDK RCN3 SLIT2 MAL2 MYL9 OLFML1 FNDC4 NPAS3 ABCA2 GPRIN2 ATP1A3 FANK1 MYH14 NRG2 EBF1 DOK3 TRIM71 GPD1 RGS9 OLFML2B B4GAT1 CYP2C9 ZNF432 CEND1 GAB1 SLC12A5 EGFL7 SMARCD3 TPO ENHO ZNF266 MAK TMEM87B SDK1 NHERF4 ZNF423 LRRN4 RPGRIP1L ST8SIA5 CEMIP ZNF559-ZNF177 SEPTIN6 CDK2AP1 MFGE8 UGCG PCSK5 TBX1 HTATSF1 RAMP2 OVOL2 ADAMTS5 ADAMTS14 FUT2 PCDH20 CPNE5 IGDCC4 MFAP4 FAM135B PSD3 POU2F2 MAPRE2 DNAJC22 PIK3R5 IGF2 CHL1 PAQR9 TLN2 NARF GPC3 SPINK1 OLFM2 KLRC3 SLC8A3 MAP6D1 FJX1 FBLL1 SORCS3 S100Z DUSP26 TMEM196 PARD3B MCOLN3 MRO IDI1 KIAA0319 TRPM3 ENPP1 SPON2 COL18A1 SYNDIG1L ZNF135 ZNF550 KHDRBS2 MST1R CDX2 CORO6 ATP8A1 RAB3B MFSD2A EHD3 SALL4 GRHL1 SNAI2 PDLIM2 PRKG1 F3 LRFN2 ZEB1 TPM2 LMO4 DYNC1I1 TAL1 PCOLCE2 SH2D4A SRM SAPCD2 ITGA4 IQANK1 SRPK3 OVCH1 CDH1 TLE2 IL1RAP CRACR2B CACNA2D2 KIF21B SPTSSB ABHD15 CLMP CLYBL TRIM2 SACK1G MAGED4 TOGARAM2 CDKL4 MR1 KCNQ1 PGM5 CXCL12 TIMP2 PDE10A SLC34A3 TRIM7 CACNA1A PLEKHG6 ZNF426 KCNK15 IL10RA AFF3 ID1 CHRNA1 POU5F1 ATP1B2 PCDHGA5 KIAA0930 ZNF221 ID4 APC2 DACT3 PYGO1 DISC1 RGS16 FER1L5 AKNA ANKRD35 ZNF28 MEGF11 ZNF267 ENTPD5 EFCAB11 EDA TEAD3 FBN1 CRIP2 THBS1 GSDMD CASKIN1 PLCH2 ZFHX4 FBLN7 PXDN B3GAT2 RHBDL3 HACL2 ABTB3 STARD10 CPT1A LCP1 GPR179 PPP1R3F ELF3 DNAJC12 PRSS22 MVP PRDM6 CYB5R2 SEPTIN11 GAS2L1 PRODH SERPINA1 ZFP37 MESP1 PRRG4 BRD3 MAPT ASIC2 SLC35F1 CNKSR2 ELFN2 OXT ZNF90 ZNF141 RUMY3 LINGO2 CEACAM1 FAM181B SLC1A2 GC NHS KNDC1 KIAA1614 RPRML GPR157 DCLK3 TMEM151B ZNF470 TRNP1 SLC35D2 ARHGEF16 TRPC1 ZFP28 JAG2 TPBGL CHRNA3 PKP2 GGN CPA1 CDH24 CCSER1 VIL1 CXCR4 PI15 FRMD6 NEDD9 KCNC1 FHL1 SAMD9 TNFAIP2 NEBL MKRN2OS ZNF304 FAM110B FXYD3 S100A11 ARX TBKBP1 ZNF703 B3GNT5 PLD6 RNF150 CEBPD PTPN14 BBS12 TRIM29 ZNF808 ID2 NMRK1 SCT CKB ELL3 SLC6A9 MEP1B CYS1 PDE4D MMP23B PLCL1 SEPTIN3 LRRN2 KRT80 CCDC71L CYP2J2 GABBR2 GATM PLEKHO1 ADRB2 IGFBP1 TDRD5 ZNF595 ROR1 TGFA LHFPL2 TGFB2 ZNF658 ZBTB34 SCG2 CEP170 SH3PXD2B ZNF217 ADAMTS16 SQOR POLE4 SV2A ABTB2 PLPPR2 ADGRA1 SLC7A8 IL16 ZNF844 NME4 ZNF468 MEIS1 PRR5-ARHGAP8 SYT2 SSTR5 UNC5B EMX1 LPL MAPKAP1 NFASC SPATA18 ZSCAN10 FN3K ZNF100 TMEM255A TM6SF1 MCM9 RNF213 SOBP ARHGEF40 GOLGA6L1 MYOZ3 TMBIM1 CALB2 PALM2AKAP2 ZNF583 LHX4 ARFGEF3 ANO9 KCNK17 GJC1 NRGN ARFRP1 HEG1 CIBAR2 ANXA10 GRIA3 DOLPP1 TMEM61 PALM3 DUSP16 ANGPT2 MUC1 SPACA9 BIK MVB12B BRCA2 FLRT3 SERF1A GLT8D2 SCG3 MAST3 PLAGL1 RND3 RAB19 LXN TLR5 MCTP1 ZNF816 USP46 FAM171A1 H4C8 SYT15 NACAD BCL2 DUSP8 GALNT3 NOVA2 TAP2 RBFOX3 FAIM2 CORO2B IRF5 SLC6A17 S100A10 OVOL1 ZDHHC20 COL4A4 RNF20 SH3GL3 H3C6 BASP1 TMEM231 TAGLN3 ZNF793 ABCC2 C4B SMARCA2 ADCY8 PEX11A TH STAT5A PLA2G4E TSPEAR MFAP2 LOXL1 ERICH5 HMSD ACTR3C BACH2 PAK3 ROR2 IGFALS PTP4A3 ABCC6 FRRS1 CSF1R PTPRM HOMER3 GLIS3 PWWP2B IL34 ZNF681 CDC42BPG PRKACB CHMP4C VTN FHIP1A SGPP2 LRRTM3 ZNF160 SLC15A1 DCDC1 SLC22A31 KDF1 FAXDC2 IMPA2 SLX1B H2AC6 RFFL C3orf80 PABIR1 ADGRL2 GRM8 NRN1 GREM1 ESPNL PARP4 LRRTM2 PCDHA1 NDRG1 SLC24A2 UNC5C IGFBP5 WDR31 ABCG2 FKBP11 SPTLC1 A4GALT CHST8 DOK6 MMD NDST3 KCNV1 SSC5D PPIC GPX7 PLA2R1 EPHB3 EFNB1 CTNNA2 SMC5 MUC5AC SMC2 LRMDA NUP214 KCNQ3 RASGRF2 KCNK5 NIPAL1 NOL4L TLE4 MRAS ITGA7 THNSL2 RIN1 MARCHF11 LRRC43 PLXND1 ANKRD18A NEGR1 DDAH1 AARD XYLT1 SEMA7A TTR RGS11 TMPRSS6 DES ACTL8 LRRC75B CCBE1 LPAR1 ZNF320 TMCC2 CCDC33 ADAP1 IRF2BPL MORN3 NECAB2 CHRND ZBTB20 SV2B XIRP2 FAM76A ANKRD33 NAB2 SLC7A9 KCNAB3 SYNGAP1 ASB9 TJP1 RNASE4 XXYLT1 LRRC4 NAALADL1 LRTM1 BRINP2 DPEP1 TGFBR2 RNF157 CBFA2T3 FCHO1 SYNDIG1 DOCK2 ELOVL2 C1orf115 TDRD10 SLC44A5 ZNF93 DYNC2I2 RAB3IP IRF8 RGMA NIBAN1 DIPK1A MPV17L S100A16 PENK PITPNM2 ZBTB7C PRICKLE2 MYO16 H2BC5 KLC3 KCNK9 LMX1A VSTM2L EFNA4 SOWAHB INIP CDH8 ELOVL7 IQSEC2 PAK6 CLIP3 PCDHB5 ABCG4 FILIP1L TRIB2 SMAD7 SPOCK3 KLHL32 SH3PXD2A GPR68 ST6GALNAC3 HGFAC COLGALT2 H1-2 PCDHA10 ST6GALNAC5 GFRA1 SLC7A10 SLC1A5 TMEM141 SLC17A1 FAT3 LBH SHF RTN4R FEV CLDN18 SH3YL1 LIMA1 SNCB EPHA7 TMEM45B GOLGA1 DLGAP3 HPGD TSPAN9 YBX2 ISG20 USP18 ZNF701 DACT2 KCNH8 SFMBT2 NSG2 LRAT DMRTA1 TTC13 MCTP2 NQO1 ZNF532 ZBTB47 TMEM145 SLC5A1 FHOD3 SH3RF3 MPZL3 FAR2 FADS6 DGKK FURIN CDH22 TSKU PTBP3 ARHGAP11B PTGS2 NKIRAS1 DGKG LGR4 AK7 KRT40 PPM1K ZDHHC23 ARK2C LNX1 ZFYVE28 ARHGAP6 ISL1 TTBK1 SLC35F4 ARHGAP27 MMEL1 ZNF577 ASPHD1 RIN2 BCL3 FNDC5 RGPD1 SIX1 PHLDA1 CD8B2 ELAVL4 SEMA4D PERCC1 CTXN2 FOXO1 TMA16 BCL6B SOX1 NTN1 SUSD5 TUBA4A ZNF177 WWTR1 DOCK9 CHST1 BHLHE40 MMP2 BEX1 FAM13C ELMO1 THEMIS2 ADAM19 MCOLN1 AGXT MYO18A SLC43A1 RGN ZNF483 PCDH7 ZNF738 TSPAN11 NTRK3 PRSS12 ASCL1 TPCN2 CNTN3 LANCL3 ANO4 PRDM16 SLC6A18 SLC10A7 AKAP17A PRR5L PALM AIF1 SH3KBP1 SALL1 ID3 STX17 NAGS NEB PURG SESN3 ZNF385D DNAH6 RAB17 BHLHE22 TCIRG1 PLEKHD1 CCDC110 MPPED1 ANTXR1 RGS2 GRHL3 FKTN FEZ2 OCA2 HECW2 EPS8L3 CELF5 MTARC2 TMIE CHST11 ATXN7L2 HELZ2 LNX2 CNTNAP5 CYP46A1 DNAAF4 ZNF229 QRICH2 SPRED3 HAND1 SEMA5A ZIK1 NELL2 ZNF83 POU4F1 LMNTD2 CRYBG2 GPRASP2 HTR7 WAS NR6A1 KCTD15 SHBG MYO5C ZNF525 PTPN3 STMN2 METRN LAMB2 CXCL3 OPCML TTC12 LTBP3 PCDHGC4 CXCL16 SLC6A15 ZNF253 TMEM215 PIWIL2 ABCG1 SH3BGRL TC2N HAP1 IL12RB2 MMP16 FOXD1 ZNF559 CDX1 PORCN SERPIND1 NOXA1 FSD1L ZNF285 ASIC4 MMP24 SLC31A2 LRIG3 ZNF841 CAND2 C6orf132 RGS3 GPRASP1 BCL6 GRB10 JAKMIP1 PDLIM4 RIIAD1 TBC1D2 DEPTOR MMAA CCNI2 TGFBR3 PIANP ARSI PKLR SF3B5 TMEM26 LRATD2 PTH2R PEMT CCDC85B IGFBP2 MTFP1 PREX1 FGFR1 WNK4 QKI DKK3 TFF1 LRRC63 LAPTM5 INMT CDH7 GREB1 CACNG5 SLC38A3 TYRP1 CLPS ITGA8 TRPM8 C11orf87 CNTRL ZNF77 ACKR2 AKAP12 PCDHGB5 ZNF578 VASN SUSD4 VRK2 ZNF799 TMEM59L RASAL1 LAMP5 ORAI3 RGL3 ZNF813 SPMIP4 BEND6 FMNL3 TOR4A IGLL1 DEPDC7 SHISAL2B ODF2 RFLNB KLHDC8A DIRAS3 DEPP1 KCNIP2 PRKAR2B CAMSAP2 TGM1 JDP2 HSD11B1L GAS1 KSR2 LRATD1 NRP2 PCSK2 KIF3C RASD1 BACE2 NFATC2 RAB3IL1 CACHD1 HHEX THSD1 C2CD2 SLC4A10 VIPR2 NCKAP5 SNX21 SORCS1 DNAI3 SORBS3 MYC LSAMP CORO1A PTGER3 GARIN5A PRKCZ TMC4 NNAT MCF2L2 SLC16A12 TST FAM110C TRAF5 ZNF493 CABP1 TMSB4X ADGRD1 DENND1A MAB21L1 ZNF611 CDYL2 RAB30 SOX8 FGFR3 PCDHGB4 RGS4 GIPC2 GNAT3 GLS2 RTP5 RAG1 ARRDC1 BLVRA PTPRT CITED2 OSGIN1 PLEKHG3 GRIK4 TMEM250 CDCP1 DLL4 SYTL5 KIZ CFL2 PCDHGB6 KIRREL3 ESAM MEX3B C4orf50 ZFY NYNRIN HPDL SELENOM SYNGR3 ARHGAP42 CRB3 ME3 MAB21L4 PCDH9 DAB1 CYYR1 C5 MAP2K6 ATP11A POPDC3 BSPRY NKD1 TMEM114 HOOK2 KRABD5 ZNF610 A1CF OR2C1 PHGR1 RNF43 UBE2QL1 DPF3 GOLGA8O CDK3 SIGIRR IGSF9 ITGA6 SORCS2 SOAT2 ADAMTS7 REPS2 ARHGEF3 NUDT11 ACBD4 ISX ADAMTS2 PPP2R3B IDS LGALS3BP LONRF1 RAPGEFL1 MARVELD2 ANXA13 GMPR CRACD FCRLB FNDC10 DUSP6 FRRS1L DUSP23 BGN KIF17 PLLP MYOZ1 SMIM5 HSDL2 CABP4 SMIM22 ASGR1 SYK PM20D2 PTGDR2 EPHX1 PKDCC AHR SLC22A16 ZNF165 SMO CMTM7 SLC12A4 SSH3 PRKCD NCMAP ILDR2 SYBU PRDM5 BLOC1S4 PLAC9 CRYGD GPR162 SRCIN1 SLC39A5 OTOGL IL7 CUEDC1 ST3GAL6 ZFP82 LRP8 SH3RF2 ICAM2 DLK2 PDGFRA MCAM CSDC2 KLHDC7A P3H2 CNIH3 LAYN KCNG1 KHDRBS3 TMEM132C SNX32 B3GALT5 CNKSR1 HCN1 NIPSNAP3B GGACT SLC10A4 TRIP10 TRIM9 FUT1 EPPK1 COL8A2 HOPX ASTN1 MTMR10 LIMCH1 ST3GAL2 SH3BP5 PLK2 SLC4A4 SYNGR1 SLC38A2 RNLS NIPSNAP3A TPSG1 HIF1AN ZNF329 PHF11 UGT8 MBOAT4 SYNE4 SPOCK2 ERP44 SLC12A8 CFAP263 CCDC152 EPHA5 GCHFR FOXN3 NDST4 ERAP2 GRB14 PDE6B TSNARE1 PABPN1L ADAMTS3 HTR6 REG4 DCAF4L1 L1CAM ZNF675 MACROD1 DCBLD1 KCNG3 TJP2 GRIA4 NEFL ELAPOR1 C1orf116 ELAVL2 LRFN1 SLC24A4 BMP5 NR2F2 PLIN5 TACC2 CHGA IL10RB CRYBG1 GAS2L3 CTSV SYT5 HPCA PRR18 CLVS1 PGAP1 PLAU TMTC2 GRB7 NACC2 FRK MT3 IRF7 ENTPD3 SYTL1 PCSK6 ST3GAL4 VWDE BARD1 KIAA0040 CAMK1D ZNF273 GLP1R PPT2 RND2 SLC24A3 PLCD3 GPAT3 RIMS4 CCDC184 ARG2 HSD17B11 NICOL1 CSRNP1 SMTN SOCS2 SLC16A3 DNM3 PLAG1 B3GALT2 TNFSF13B TNFRSF14 NPTX2 C8orf48 ZNF43 TNNT3 NIBAN2 PPL EML6 C1orf210 CDHR5 ABHD14A SHISA2 ARHGEF2 P3H3 KLRC2 CASR AURKC NTNG2 TSPAN4 PDGFA SACK1E ITGA3 ABITRAM TPPP3 MAN2A1 ANO3 COL6A1 EPHB2 SCRT1 PLPPR3 KCNK10 WNT10B PLPPR5 EMID1 FAAH2 DISP3 LMX1B CPE ZNF704 SCN7A MCUB ACSL1 HDAC7 TLE6 HMGCS1 DSC3 GADD45A SVIL HIGD1A COL7A1 LRRN1 RTN1 PCLAF TSHZ2 NTM TEKT2 FAM241B ATP6V1G2 ZNF69 VAMP8 PDZD4 IDUA CNTNAP3 SERTM2 FHOD1 NXPH3 EFNB3 GRID2 DNPH1 ZNF763 ALPI TNS1 COL14A1 INSYN2B CDH3 SNX33 MYO7B HYCC1 FXYD2 CYP2W1 SYT13 SYT16 NHLRC3 OSCP1 ENPP5 RIPPLY3 PROSER1 TTC39A AQP7 TRIM21 CLVS2 TFPI CISH CALY CARTPT ESYT3 USP2 JAK3 PLEKHG5 FRMD4A PRSS3 NOG LRRC36 PNMA8C KIF5C TMEM158 SRY SCAI TPCN1 ZNF417 RIPK4 SHOX2 SST CYBA PKIB ADAMTS12 GDF1 DMTN ECPAS BEND5 JCAD ACTRT2 NDRG4 BRSK1 NRG1 ETFB ZNF805 CSGALNACT1 PDE9A HSPB6 SEZ6L TUB ERLN TNN NBL1 HHIP UBE2E3 MX2 OSBPL1A KREMEN2 RECK WNT5A ZNF264 LIN28B WEE1 SLC27A2 ZNF467 NUDT4 FOSL2 MRAP2 RPRM TMEM132E ZNF582 COL20A1 NAT1 ZBTB43 FOXO6 ERBB2 UGT3A1 HS3ST3B1 INSYN1 PNMT FRAS1 DOK1 GPT ZNF571 VKORC1 SPHKAP F2RL1 AQP6 BHMT2 TMEFF1 ZNF101 CA11 SACK1H NKAIN1 PDE8B GADL1 GSTT2B ARL4C BEGAIN ASIC1 LRRC26 FAM43B CMTM4 FUT7 ZNF469 SCG5 SECTM1 KLB SAMD3 PLXDC2 MAPK10 ARID3A TSPAN32 SMAD3 ST8SIA1 TSPAN7 UQCC5 KIF6 CHST6 PNMA8B ZNF585B GALNT14 MISP3 SYNM GPR149 COL16A1 DSCAML1 NECTIN2 ZNF680 BICDL2 ALCAM ANKRD44 FAM184B FAM3B PDK2 DCDC2 ZNF860 CST3 BCAS4 NSMCE3 ATP8B2 ZNF418 FAM131A TANC1 MDH1B NEK6 DHFR BMP1 RADIL NLGN3 OSBP2 GHR KCNA3 SHISA7 KCNK2 INA BTBD3 EEIG1 SPAG17 SLC46A3 ZFP36L2 VWA5A ABCC5 MGLL FBLIM1 B3GNT4 HS3ST5 INTU ENC1 TAFA2 KDM7A ST3GAL1 PROS1 PTPRN2 MARVELD3 DLG2 FGFR2 CASP4 SLC7A7 HMOX1 TTC22 PAX5 RASSF10 MARVELD1 MAP3K15 TGFB1 ADORA2A USP43 CXCL14 MMD2 CCDC141 SOX5 DAB2 PPP1R17 MSANTD3 ADGRG5 CALML4 ABCG5 KLHDC7B ARRB1 IQSEC1 NDRG2 MECOM KCNMB4 CLDN3 CAPRIN2 C17orf107 PNPLA3 PRDM8 PLPPR1 DAB2IP ARHGEF4 GPBAR1 SLCO4C1 BATF2 C1QL1 GSTT2 HES4 SYT1 ZCCHC24 ZNF888 EXD3 SLC26A1 CREB3L2 ABCA4 BTBD19 F7 INF2 CDC50B ADRA2A OXR1 CLMN GBGT1 ATP2C2 NPY VSIG8 CARMIL3 ELMO3 FGD5 LBX1 SSTR1 SAMD11 MMP17 MME CROT NEURL1 CPLX1 EHBP1L1 INS GAMT SPTBN4 B3GALNT1 LOXL3 SLC37A1 PTPRK CLDN4 COL4A2 CDC42EP2 CTAGE4 PPP1R26 DNAH1 MYCN ENO2 ZNF219 CX3CL1 KLHL1 UBAP1L TP53I13 MGAT4C KAZN PCDHGA1 MAOB PKHD1L1 MAFA GLRX CLRN3 ATP5F1E KIAA1217 MAPK12 AMMECR1 SHISAL1 SLC16A2 C8orf82 FLNA RFTN1 LYPD1 SLC9A9 IGSF1 RNF152 ANXA2 POU3F1 GFPT2 GDAP1L1 GNG2 TMTC1 KCNB1 KL IGSF21 SLC44A2 TMEM184A ADAMTS4 EPS8L2 CLDN7 HSF4 SYNE3 DDO ADGRB2 VSNL1 GRIN2A LCN12 CACNA1H PLIN4 UCN3 C10orf95 SLC35F3 CMPK2 GABRG3 PARP9 CEL RIPK2 PSAT1 CHODL SLC18A2 NRXN2 FAM20A TM4SF4 TBX2 EPB41L4B MEF2C SLC6A2 SLCO4A1 STUM SCN3A PACSIN3 MYBPC2 SV2C ATG10 IFI6 SPEF2 CD14 MAP4K2 ATP2B2 SLC17A8 ZNF117 ZNF678 BMERB1 SHANK3 MAP1B HOXB13 TUBGCP5 PDE1A DCLK1 OSR2 RFLNA IGDCC3 CDKN1A ITGB3 MT1X CTSH ADORA1 MARCHF4 EBF3 RP1L1 PPIL6 DPY19L1 ZNF555 MMP21 PRR15 CCDC187 ARHGEF5 TBC1D13 ZMAT4 KRT19 VSTM2B UNC13D CFAP46 GPR108 DENND2D ADGRG1 DUSP5 CDH16 PAX4 BTNL8 CELSR1 B3GAT1 RASSF6 IGF2BP2 MAPKAPK3 MPP1 PATJ TTYH2 FXYD6 CBS TCHH HGD PDE4B PIM1 ADCY7 CFAP91 APOLD1 NWD1 COLEC11 CPLX2 LDLRAD3 MRRF CBARP SCAND3 ACY1 AK4 CRYBG3 DPYD RBP4 WNT5B ST3GAL5 CGREF1 TTC39B CIART VCAN RABEP2 TDRD12 C1QL4 MYO1A CALCR LRRC75A FAM216A SCHIP1 NMB FAM111B CYFIP1 EXPH5 TNK1 SEMA5B GNG7 CRYGC INPP4B ESRRG OLFM1 TTF2 CRISPLD1 PRTG AGT BAIAP3 ETV5 TFCP2L1 ITM2C OFD1 NUAK2 GLI3 OSTM1 RNASEH2C TRIM24 PLTP ST8SIA4 AEBP1 ABCA1 CDH17 PPFIBP2 SPAG8 KCNF1 PDE1C SRD5A1 EPCAM REEP2 EPSTI1 MLXIPL IL18R1 BBOF1 NKAIN2 RAMP1 MED12L NEFH ZBTB46 ARHGEF35 HHIPL1 SLIT1 FAM171A2 ZNF195 PACRG RGS7BP MGAT3 NEK8 ITPR1 RILPL1 ANO6 RTKN NLGN4X TRAF1 ARHGEF17 CYP7B1 SLC9B2 KCNH3 SLFN5 S100A4 MMP14 GUCY1A1 NRARP TMEM125 ZNF385A ZNF724 NELL1 PFKFB2 MLLT11 ADGRA2 FAM229B DTX3L B3GALT9 GRM2 TMEM169 RAB3D CDH23 P2RX2 PPP1R16B NKX2-4 GAD2 ZNF501 PTPRN TDO2 KRT15 AFMID PARM1 SLC7A5 ICA1 MAGED4B NRXN3 CLSTN2 VWCE LRRC4C PLD5 KLHL41 FGF14 PEX5L CD36 CCDC136 ECEL1 CAMK2N2 CDHR2 MAOA PLD1 TMEM229B TNFRSF25 TENM2 ZNF189 SLC7A3 TEP1 SERPINF2 TENM4 CMTM3 PRRT2 RET CALD1 C1QTNF12 PLPPR4 SPON1 CSRP2 DNAH3 ANKRD33B MAP7 NLGN1 DOCK1 MAPK13 AMIGO1
Column: Table_1.xlsx-DE_Puro_vs_ADAR-DEG_FC1_5_FDR_0-gene_name
Caption: significant when adj. P value < 0.05, regardless of their normalized enrichment score ( **Supplementary Data S1**)  Differential gene expression detected in EndoC-βH1 following ADAR1 overexpression  Click here for additional data file

Paper: PMC9742459
